Paper: PMC9387164
Source: Rummagene, which extracts columns of genes from supplementary tables. Genes are given as human symbols even where the study used another organism, and not in the table's order.

Column: Table_3.XLSX-Sheet1-gene
Caption: Click here for additional data file
Genes (26): GABRA1 CTSH PDE10A CTSD GC TTR SCN2A ACHE ALDH2 CTSL RASGRP1 ACE F2 GRIN2B GABRG2 GABRB3 EDNRB CSF1R CACNA1B CASR KDR TSPO HRH3 GRM5 PTGS1 CYP1A2

Column: Table_2.XLSX-Sheet1-CLOCK
Caption: Click here for additional data file
Genes (1892): GDNF PCDH1 ITPR1 RSKR NRARP SP1 MECP2 B2M RPSA DHCR7 FREM3 NAALADL2 TLR7 TRAF3 PRODH HRAS CNOT1 GRIA2 PSG3 PCDHB12 IRF8 MACIR TNFRSF10B GABRA3 ZNF616 SLC25A39 CSNK1E CHCHD3 RTTN KCNJ11 EIPR1 ELFN1 BRCA1 PPP3CA FADS1 ST3GAL5 KMT5A SLC28A1 TET2 NTF4 INKA1 CPT1B CSF1R GIPR TP53 CYP1A2 ALPP HPR GABRG2 HAMP TMEM219 SIN3A C2CD3 PPIF CYP27B1 HS6ST3 BRCA2 MED23 ENPP6 CCDC47 TRPC7 SETD5 CRY2 NPY SPDYE10 C1QB IL12B TIPIN PARK7 ADRB2 CYLD UBTF KCNA5 SLC26A4 NDST1 GPR139 TMC5 MAGED2 IRF3 KAT6A ZBTB38 SLC2A1 KIF2A ATN1 INS PROP1 GABRA2 ARB2A NR1D1 MEIS1 PDE10A TDO2 ADGRB3 CACNG2 RCOR1 BAK1 PVALB DAB1 MT-CO1 LMX1B ZNF784 MTA3 PHKA2 VAC14 EPB41L1 CACNA1B SLC36A1 INHBE SLC2A3 CNTF USP8 AHCY NTRK1 TRIO RANBP3 CSMD3 ALDH9A1 HDAC1 PAFAH1B1 SATB2 KLHL3 PTPN6 ADPRH HLA-DPB1 TLR1 POMGNT2 SPSB2 RET SCFD2 TAF8 TLR2 YPEL4 ZNF76 AIFM1 PRPH NPAS2 GRM8 BMP2 FBXL17 NIPBL RPL10A FLCN TTI2 YWHAQ PTPRD GRN YWHAB P2RX7 TARDBP ADORA1 SCAMP5 OXT TENM2 PTPRN GATAD2B AIP GLRA1 INSM2 RAP1GAP2 SPINK1 DNAH11 MTMR7 MICB MYO1C P2RY2 ORAI2 VRK2 PCDHB13 CRH POU3F3 TENT4B PCDHGB6 LRRC53 ASS1 HTRA2 WIPI1 GABRR3 PDX1 FPGT-TNNI3K LBHD1 FURIN LRRC41 ZNF544 OMP COA8 UHRF1 EHD3 ELN MED25 ANKRD52 LARS2 SOX3 AHDC1 GNAI2 MXD1 PSMD9 B3GAT3 NPAS3 CRY1 IL12RB1 PCGF2 ZNF804A GRIA1 APBB2 MLF2 PNPO PDXDC1 SHANK3 SH3BP2 SQSTM1 DUOX2 CRHR1 SKAP1 NTAN1 CFH NTRK2 CIC SERPINA1 TUT1 CUL9 CC2D1A ADGRL3 IQCM CREB1 ADNP HRH1 FARS2 SYT1 SPI1 LECT2 EDC3 SARDH AGA ATP12A HTT HOXB5 WDR81 DOCK8 HLA-DQB2 IL9 FOXH1 RCC1L POM121C WAC GNAL DNAJC6 PRPF8 MFSD8 CLSTN3 CSMD2 MTNR1B MXD4 ATG9B DCLK1 HEXIM1 LRRK2 STOML1 CH25H EXOC6B SGSH LMO4 SLC22A5 ARHGAP10 HTR4 ALDH7A1 EPG5 ATXN10 SST CSNK1D USP4 KLHDC8B NOS2 HIF1A CRHR2 BACE1 ISL1 PIGP MED13 SPART UCKL1 PIK3R4 ALAS1 GMEB2 CACNA2D3 RPL4 PROSER1 TWNK ASXL3 RBM14-RBM4 DYRK1A HEMK1 ABCC8 GC NHLRC1 GRIN2D FHIP1B CTNND1 NTF3 TRPV4 GPR101 OLFM4 IL13 TUG1 SLC35C1 CCDC148 CPOX CLCNKA IFNA1 VIP POMC ARFGAP1 RARB GLP1R CA1 PRIMA1 ZNG1B CLIP2 GHRL UBE3A HTR1E PRNP PCDHB3 DNAJC1 LEP MED20 GRM1 PSIP1 GSK3B CCT7 NPS FMN2 MMAB TUBB2B SMARCC2 MLXIPL ABCB1 LTA GFAP SCN2A GRIN1 SLC33A1 ACE LMLN IGFBP3 DOCK3 SLC29A4 HOXB2 ARX DAG1 BLTP3A LHX4 SCGN REST WDR25 FGFR3 MKRN3 FKBP5 SMARCE1 MLF1 TOX3 SMO PFN1 FGFR1 SRM PER1 STMN2 NTNG1 SLC12A1 FBN1 SLC6A4 MON1B HIP1 ADPGK NLGN4X NPAP1 AUTS2 FAAH GAPDH RBFOX3 CALY EPM2A ODC1 STAG2 CDK5RAP3 ACTR3C TRIM50 SPDYE1 ARHGEF10L CCDC68 TTF2 TPPP3 TAS2R38 CYB561D2 ZDHHC21 GARIN4 RFX3 NR1H4 SMIM32 NEMP1 WNK1 ZDHHC13 NSUN2 CELA3B IDUA CHRNA7 GPR162 TNFRSF1A THAP1 SCAPER FOXO3 DMPK TMEM270 TTN F2 BSPH1 ZNF524 IL1RAPL2 ADAM10 KIF1A LEMD2 NLGN3 PSMC3 BCORL1 PGAP3 HTR3A LDLR DIO2 CTSL TBP VAMP2 CPS1 DNMT1 NDFIP1 OR9Q1 TRAPPC4 HAP1 FLVCR2 VCP MBTPS2 TPH1 TMEM161B CHEK2 GPRC5B MBP IL31 ASH1L NDN HGSNAT FOXC2 FIZ1 TACR3 HACE1 COPS7A NGF GNAT1 GTF2I SUFU EMG1 MAPK10 SPDYE12 HTR1A UNC80 SET UBE3B MST1R RIPK4 IDS CTSZ EIF4H NFIX CASK DGKI NOTCH1 GSR STX1A NAT8 CADPS2 PTGS1 WDR90 FGF12 TLR5 DAP NGFR HSPD1 NADK MMP9 C4A CAT CTPS1 CLK3 PPARG NEU1 PRKDC APOE PPIA SMYD4 COG2 SGSM2 DEF6 MEN1 SPG11 AKR1A1 ABCB11 DRD5 SYT2 NF1 CR2 PPIG SH3GL3 DKK1 ABHD11 RUNX1 NT5E ADAP1 APAF1 ADH1C TWIST1 PROKR2 LRPPRC ACTR1A VPS13C AS3MT KIF15 OPRK1 POLI SNCAIP ADAMTS6 SMARCA5 DNA2 HAAO TEX29 NAV2 FLII HNRNPK NKX2-1 PRPF6 ADH1B VDAC1 SLC2A2 CRADD ADAMTS14 RC3H2 SPOP TCERG1 ATG14 USP7 ZNF395 SLC25A20 RAB5A HAPSTR1 OCA2 VEGFA CHAMP1 ZMYND11 TTR IFNB1 PCMTD2 ITGA1 SALL1 TMEM64 YWHAH C3 DPYS PSORS1C1 GPBAR1 BTC PNMT LSAMP IQSEC1 VPS13B SMARCB1 SLC25A15 HMGA2 WDR45 SLC25A2 SRR UGT1A1 BRSK2 CD302 ATAD3A FGF2 ADRB1 MC4R CCND1 ZNF585B ARCN1 MYH9 PDE2A PRICKLE4 RPA1 FBXO31 AQP4 SLC2A13 SLC12A3 TG ZNF628 TFAP2B TSC1 WDR6 MOG GTF2IRD1 MFN2 TAF4 HMGCL SVBP FBXO33 UQCC5 RASGRF2 KALRN BEGAIN PDSS2 TLR3 NODAL PCDH9 NOBOX CAMK2B MNX1 YJU2 QARS1 RTL1 FANCE SLC29A2 DNAH8 NUP88 FBXO41 ANKS1A ATF4 ULK1 PSMD12 SFTA2 DRD2 ATP10A ERCC4 HOXB9 NOL4 PDE6B ATXN3 ENO2 WBP1 DLL1 BAZ1B RIGI SKIDA1 DCTN2 TSC2 ZFAND3 CALB1 ADORA2A EDN1 CD34 NSUN6 MAN1B1 ITPR3 PRKG1 IAPP LAT2 LARGE1 LIAS NOS1 EPAS1 IL1A SLC9A6 CASP6 DUS3L GCG MAX OPN4 PPP1R1B PPM1H CDH13 CALHM1 SHBG ADRA1A TNFRSF6B SLC34A1 ARAP3 ATXN1 KCNJ1 NT5C1B ST3GAL3 NXPH1 RB1 FLVCR1 WDR4 WASHC4 FGF8 TDP2 METTL23 RAB3A TPI1 RAB11FIP5 MAPT CCDC106 MDGA2 P3H3 CEP152 FOXF1 HLA-DPA1 TBL2 GIT1 HRH2 KNG1 MCF2L MAP3K5 IP6K3 DLGAP1 RGS16 GLO1 TUSC2 PLEK STS SLC28A2 HAVCR1 SOD2 LAMA3 ADD1 CYP2D6 SLC25A37 RELL2 NAB2 ANO6 CYP2B6 CFHR1 MGRN1 WNK3 CRBN MAP2K5 TSC22D3 HSP90B1 STK39 GAS1 SLC1A2 SPP2 INSYN1 PINK1 BNC1 NR4A2 FERRY3 SEC11C LIN28B UBA7 ICAM1 PAN2 MVK GRM7 FANCA CARS1 COL13A1 PIK3C2A GABRA4 HPX ADRA1B MAPRE3 IYD CLIP1 ZC4H2 CSNK2B SEM1 GNB5 WARS1 KMT2A SDHB SLC13A3 SLC29A1 TMEM106B HMOX1 COG5 NEUROD2 COX19 SGO2 DCPS TH CPQ SLC6A1 DISP1 HYAL3 DRD1 ABCB4 CTSD CD4 KCNA4 MARCHF7 PLXNA2 GABRB2 WDR83 CARTPT BDNF IREB2 AGAP1 ASCC3 SNRPN SYN3 SCRN2 ABCB7 GASK1A WDSUB1 CDH2 TMEM47 MAPKAPK3 CCR6 DNMT3B SLCO1B1 GTF2IRD2B IL6 KLK11 GRIA3 SLC18A3 NSD1 GNS PDGFB BMAL1 CALCA SPDYE8 UCP1 MAPK3 GRIK2 ACTR3 GLIS3 TAC1 FOXP2 SLC9A9 EP300 LIPF CST3 PER3 CAMK2A BICRAL IQSEC2 PCDHGC5 GPATCH8 PTS PDRG1 FBP1 TOMM6 CLDN11 NACC1 MDGA1 TNPO3 SPDYE15 CCSER1 SLCO1B3 BCL7B PIK3C3 ERI3 ATG101 FMNL1 WNK4 PLCB4 RRN3 PYGL GRIK1 SIX3 HEXIM2 ARFRP1 MAN2A2 IL10RA STIP1 MBD5 P4HTM ZNF385D GALE CHRM1 PHKG2 AFF2 FECH ACTL8 NSUN7 HMGCR PHB2 DHX58 SKOR1 DAZAP2 EFNA5 KCNMB2 CD59 MCM9 SSTR5 XBP1 CHKB SPDYE9 IFNGR1 PRIM1 ADI1 TRH GSS RHOU TCF12 LRP2 HLA-G HERC2 CHMP7 TUSC1 EXD3 CYP3A4 SLC45A1 RPS6KA3 KMO HSPA8 NES PCDHB5 GNB3 GPC3 KCNA1 MRM2 HTR5A NR1I3 SLC2A4RG HIBCH TSPYL1 BSCL2 LHFPL6 HTR6 IFT57 ZNF384 VARS2 CAV1 SOX2 OAZ3 CIMIP2A ETAA1 TERF1 DBF4B ADRA2C ATP7B H2AC18 PSEN2 EIF4E3 CITED2 OGG1 SH3GL1 GPHN C20orf204 HBA1 GALNT2 S100B RASGEF1B GBA1 DDC BICD2 TXN SEMA3F BCL11B FDFT1 INSM1 SLC18A2 SYNDIG1L UCHL1 B3GAT1 GRIN2B STRIT1 KLF7 ADCK5 CHLSN NPSR1 KCNQ5 RB1CC1 DMXL2 TGFBI PNKP BCL2A1 PRDM15 PRR15L NALCN KIF11 ALMS1 TECR PLCD3 TSEN15 TRPM3 UBR2 HDAC4 SPTA1 RSRC1 EIF2AK2 VCAM1 RPS27A NTNG2 AVP HTR1D POMT2 PLCL1 CAMK2G PRSS55 KIRREL3 FAM50B TSPO CLDN3 SNAP25 SIAE PRP4K PER2 PIGT CCL5 FGFR2 BAZ2A DCDC2 CPLX2 LIMK1 R3HDM2 TRIB2 SAMD5 PODXL ADAMTS12 DYNC1H1 MUC21 ARIH2 NTRK3 PDLIM1 CPO ARRB2 TNF IGF1 SKI GFOD1 NEUROD1 ALAD LRRTM4 RASD2 HCRTR2 NMT1 FOS SETD1A DFFB DMAC1 TPO VDR MDH1 SMC3 SORL1 SP2 EPO SEPTIN9 TBC1D24 MNDA MEF2A CDK5RAP1 TELO2 PSEN1 ZNRF4 ATG7 TLN2 ANKMY1 SLC6A2 RPS15 AAGAB SLC25A1 RAB7A CYP51A1 CASR TUSC3 IL17RA NR3C1 PLCH1 SHH TGIF1 HDAC9 LAMB2 TCERG1L PTPN4 TLR9 PLPP6 NBEAL2 CYCS CREBBP MTHFR HAPLN1 EIF2AK3 RBM4B GIGYF2 PAX8 NRXN1 HSPA4 COLQ BTBD9 HLA-DQB1 MAP1B NSUN5 TAOK1 TCEA2 MFSD1 HNMT CYP2C19 RETN TMX3 GRM4 ANKK1 SYT14 EFCAB13 PGC VWC2 LINS1 CDKL5 CDK20 YWHAG BAIAP2 MLLT10 AVPR1B NPIPA2 APOB PRL CHAT PRKRIP1 VPS51 POLR2A CYP2E1 POLR2J IGF2 TAPBP ANK3 CNTFR CNTN5 ABCC3 LOC105371253 SPDYE14 NSDHL OTX2 MED19 HTR2C DLG4 EML1 PPIP5K2 BRAF RBFOX1 CYP1B1 EIF6 SYP SYNJ1 METTL16 MARS1 CLDN16 TANC2 BAZ2B TSHB TBPL1 TFAM UCP2 TSHR HDC IL18 HNF1A NT5C2 PRPS1 NOL4L PRND ZDHHC17 IFT54 MAN1A2 IGLON5 LRRC32 MAOB APOA1 MTNR1A CHD4 MAD1L1 TSR1 CORO1A ARHGEF5 BSND LY75 BAX LARS1 TLR4 ERBB2 ALKBH4 IL1R1 SLC39A8 PTPRN2 CTNND2 ATXN2 APOH GDF3 KSR2 MMEL1 EBF3 ERN1 AK5 DPPA2 DACT1 DHX30 TAF11 CXXC4 TRPC3 PRRT1 SPDYE13 MYOD1 HSPB1 BYSL HSPA1A HDAC3 SLC4A2 GNE PCDHB11 TUNAR F3 BECN1 RHCG CNIH2 CFHR2 FTH1 ARMC12 TRAPPC9 LTBR YTHDF1 TMUB2 PTGDS ABCC2 PMM2 AGT GRIK4 MDH2 TNFSF4 NLGN1 JAK2 PARN FBXO7 RTEL1 PAX6 RASGEF1C HIGD1A MEIS2 ALS2CL TLR6 HP TNFSF15 ATXN7 BRINP3 STUB1 FXYD2 IL16 RAD21 BAP1 HOXB1 PLLP SLC6A3 SHROOM4 CRP COQ2 CNKSR2 CHRFAM7A ADIPOQ CYP2W1 LRMDA TNIK CYP19A1 TSEN2 TRMT1 KTN1 STAT1 CYP17A1 HMBS GABRA5 LEPR RUNX1T1 FOXE1 SULT1A1 GABRD NPDC1 SLC29A3 GABRA6 GALT FES DLG2 SIRT1 POU1F1 CUX1 CLCNKB LARP7 ZIC2 EEF1A2 DBH FOXP1 PDYN GCH1 DEAF1 TREM2 TPH2 CTDSP2 PRDX6 ADM MT-ND6 SSTR2 ASXL1 CASP3 SLC25A13 PCDHGB3 OPRM1 ADARB1 CA10 HIVEP1 NPPB RUNX2 SMAD5 DUOXA2 APOL1 WDR73 DOK7 SCN1B MED27 POLG CHRNA4 GLI2 CXCL8 PPOX UNC5D STAG3 ADA KDM4B GLRB ATP5F1B LRP1 SLC5A5 ELOVL4 GNPTAB CD40LG AAK1 TRIM73 CCDC12 PTH ICA1 MMRN1 TMEM132E REM1 RIC1 FAM222B MSRA NGLY1 FOXG1 WDR27 NIF3L1 CES1 NDUFS3 PSD4 RGS19 TRIB3 ERCC8 COL3A1 GNAO1 SLC22A6 KHDRBS1 HCRT GFM1 CDKN2A ASL HTR1F FBXL3 ALPK2 INTS6L ALAS2 ATAD1 SLCO1A2 DMRT3 WNK2 SMCP SNCA HS6ST1 KRIT1 DRD4 TRAF7 PRTG SPRN IHO1 SYNGAP1 CACNA1C CHGA TNNI3K WFS1 PPP1R15A BCHE VPS13A HHLA2 PHOX2B TRIM8 TBC1D9 HCRTR1 BMP6 TRAPPC6B ACO1 STAU1 ATP13A2 MYO9A TICAM1 EFTUD2 STOX1 MTRR SSR1 IGF2R POU2AF1 MT-ND5 PCDHGB4 ACTL6A MAGEL2 ASCL1 PACRG MB SCT CLU KCNIP1 C1S TRPM6 ALB DNAJB1 CD276 ESR2 RAB6C BRAT1 QRICH1 L3MBTL4 ATP4A DNAJB2 TXNDC9 GPT CORIN ACBD4 PIGC LAMP1 CCKAR C3orf62 FKBP6 HSPA5 FKBP10 TUBB3 MNT BUD23 PRSS12 CDH23 CCDC167 CNR1 DCAKD EIF2S1 GPR50 STAT6 USP49 PCDH15 AANAT CPE MUSK PBRM1 PTGDR MAPK8 HLA-E PURG LTBP3 SERPINA3 TCF4 TIMELESS BTK RAPSN WDR17 STK24 MAOA ESR1 GTF2IRD2 RAB1B MYT1L TAF1 MED12L CXCL10 P2RY11 ERCC6 VMAC SLITRK1 EZR PGAP1 GAST CDKN1C SCN8A IGF2BP1 ADCYAP1 HLA-B SOD1 PLA2R1 HNRNPA1L3 ZNF865 RAI1 ARAP1 NEGR1 TRHR TM9SF4 PAM IL23R MTOR ZEB2 POPDC1 LRWD1 TBK1 HTR3B ZNF365 BPTF UROS RARRES1 GPR22 CASP1 DCC TGM2 AMBRA1 KDM5B PLCXD3 VPS8 NSUN3 B3GALNT2 CHD8 NADK2 MYO1H SAFB CHMP2B FOLH1 XK POMT1 RNF130 FGD1 TF KCNJ6 KCNJ10 GCK C2CD2 MLX PHF2 ADK COPZ2 NKX2-5 IRF5 AIF1 ELAVL2 SDK1 REN FLT1 TNFAIP3 SLC17A5 NAGS FLNC TFRC F2RL1 SLC25A12 CBARP IFRD2 DUSP29 PDE4B CHERP GNAI3 SMG6 CD274 ZPBP FZD9 PIANP DAGLA NAGLU AADAT CTCF ZNF580 SLC15A2 VPS35 ASMT NEDD4L FRS3 CCDC160 ADAMTS1 ERP29 ALG1 TEAD3 PRMT7 HESX1 NOP2 GOLGA6A ARNT2 ENPP2 EIF4G1 RNF122 HIVEP2 DYNLL1 GABRB3 TACR1 WDFY3 PTPRS GAD1 HDAC8 NPIPA5 PICK1 TTC36 AGRN EDNRA JPH3 KIAA0319 THBD FHIT PIGK GMPPB PPARGC1A DRD3 GJB1 RAB11A HOXB3 CCK ZMIZ1 GRIN2A COMT NFE2L2 C12orf57 NOS3 RASA2 AHRR UNC93B1 PCDHGA9 TSEN34 NDUFS4 KLK3 PCDHGA4 RERE RAB6A POGZ SERPINE1 FADS2 CLDN4 RAD54L SMC1A TSEN54 TBR1 DPH1 AGFG1 GNRH1 RBM6 ACTL6B PIK3CA C3orf70 CRIPTO CNNM2 MOCOS MAML1 SIGLEC5 THRA VWC2L NFIB SNX29 FKTN IMMP2L PCSK2 HYAL2 DDIT3 MAFA NEUROD6 PRKAR2A PAX4 STXBP1 CCL2 TRPS1 AMT ATF6 UBR5 CYP2A6 ALDH2 GSN DNAJC30 IL1B TP73 MFSD6 PNLIP SPRED1 MEF2C FXR1 RASGRP1 SNRNP48 LMAN2L NICN1 FIBCD1 BANK1 HRH3 PTH1R DDR1 CDON PCDHA3 CHI3L1 THRB FBXW11 TGFB2 QSOX2 C1QC PIGQ ZWILCH DELE1 ACAT1 ANGPTL8 PARP1 VPS37D EDNRB NFIL3 METTL27 BRDT GABRA1 SEPSECS TERT CTSH MX1 SRPX2 AFF4 KCTD10 MBTPS1 FYN ZGPAT ASPA PML HTR1B MAP2 CXCL13 FRRS1L HLA-DQA1 PRKN DAXX PCDHGC4 GUCA1B AIMP1 NONO CTNNB1 SPIB ARHGEF9 RBM5 HTR2A CASP8 OR5V1 BRPF3 NF2 GAL CYB561 SIM1 C1QA NCAPD2 ZNF841 SCN1A FEN1 IL10 CDH15 ADRA2B DIS3L SLC1A3 CD14 PPARD ATP2B2 IQCJ-SCHIP1 PCDHB4 VAMP1 ADRA2A CLTC CLPB SLC6A5 TRIM74 CISD2 MYL3 ZMYND8 LHX3 RHD FMR1 BARX1 TMEM86B CHAF1B ACHE KAT2B MBOAT7 SETDB1 DCTN1 C8B C15orf61 SIK1 NAV1 DIAPH3 LEO1 FTMT RFC2 NEFH RREB1 IRF7 RLIM UROD NAA80 ZC3H14 NTS C9orf72 PPA2 MMP7 P2RY6 PLAT AFP AVPR1A LTC4S TRAIP AMD1 SERPINC1 PIK3CG SLC11A2 ATG13 GABBR2 KIF5B CFTR CSN1S1 MON1A IFNG DLK1 NR3C2 PCDHGA2 CSF3R PPT1 LIN7A ADAMTS2 CERT1 KAT5 PON1 GLUD2 GIN1 FANCL TXNRD2 ZFP3 RORB FTL ATP8B1 HLA-DRB1 CACNA1A HDAC2 FKRP EEF1AKMT3 AHR PPP1R10 KMT2E SLC25A22 GPER1 EHMT1 PATJ SLC5A7 GALNT17 SNAPC5 HSD3B7 DNAJC13 TCF20 PUF60 RELT NAA10 UBE2Z FBXO15 NCKAP5 SLPI IL2 NDP CIMIP7 HBP1 SLC11A1 GRM5 CNTNAP2 STAT2 MYD88 YBX3 SARS1 RPS13 CYP1A1 CSN2 MLN DDX6 IFNA4 GDI1 CPPED1 MMP2 KDR YWHAZ ADRA1D FAM180B NKAIN2 SPR NCAM1 GPR146 APP INSL6 BRWD1 MAP2K1 TCHH MTUS2 CEP57 IL17A CYLC1 LIMK2 AQP1 SLC35B4 PHF14 CACNA1D CRPPA CFI PTMS NR1I2 ZBTB9 IL12A SLC12A2 MSMB KCNJ16 CASP9 PUM3 UCN AKT1 PTCH1

Column: Table_1.XLSX-Sheet3-CYP17A1
Caption: Click here for additional data file
Genes (507): ESRRG PTGDR2 FABP4 MPO SCN2A SLC5A1 MAPK8 PDCD4 NR3C2 MAPK9 NR1I2 FABP3 CCR1 BCHE POLA1 TAS2R31 CA3 PDE3A PAM PLAU ACHE NUDT1 HDAC4 CXCR1 NLRP3 MGLL CTDSP1 CHRM4 PLA2G7 KCNA3 LCK RASGRP1 CEL NPY2R NR1H2 PREP PDE7A TTR RORA PDE10A GC MAOA SOAT1 CCR2 RXRA CDC25C SLC6A4 DPP4 MIF DRD2 JAK3 GABRA5 BACE1 ABCG2 ADRA2B ELANE RARB ABCC9 CDK1 CES2 ALOX12 KCNN3 SLC9A1 ALOX15 HTR1B CHRNA2 F2R DHODH ICMT PRKCB CACNA1B S1PR1 CA7 PER2 METAP2 HRH1 CA2 DNMT3A PGR CA13 TRPA1 PRKCE BRS3 TGFBR1 QPCT ADORA2B CDK7 PLK1 DRD5 SLC6A3 KIF11 CETP SCD SHH CCND3 MMP1 CHEK1 PABPC1 RIPK2 NOS2 CTSD HNF4A BCL2A1 ROCK1 RORC CA6 LTA4H ATP12A SLC6A2 PRCP MSR1 GRIA2 ALOX5 HTR1E IL6ST IDO1 STS MCHR1 SRD5A2 CA9 S1PR3 CYP3A4 CYP2C9 PTPN11 MCL1 NR4A1 CSNK1D GLI2 CA4 UGT2B7 CDK4 CHRNA4 DHFR CASP3 TBXA2R APP PSEN2 CTSK HSD17B2 GRIN2B LIPA MTNR1A MAOB CCR5 KCNN1 PDE4B TNF DPP7 RBP4 KAT2B RGS4 PDE9A NQO2 PLIN5 XPO1 S1PR5 ADORA3 GCGR HSP90AA1 GLUL MAPK10 CSNK2A1 NR2E3 BRD2 TERT PARP10 RORB ALDH1A1 ADORA1 CHRM1 CCR9 ZAP70 SERPINE1 SLC18A3 DRD4 HTR1F GPBAR1 KDR FNTA CDK9 GSK3B GLI1 AKR1C3 IRAK4 PTAFR LYPLA2 PRKCG FDPS CES1 AXL PTGER1 AOC3 CLK4 SLC6A9 KCNA5 APOBEC3G POLB TYMS HCRTR1 PIK3CB HMGCR SPHK1 DNMT1 BRPF1 SREBF2 BRD3 PARP1 SRC DPP8 TEK TLR8 FLT3 CXCR3 HSD17B1 CTSS SCN4A TYK2 PRKCH CHRFAM7A JAK2 CA5A CASP9 MST1R TYR MPI EZH2 MAPK3 TNKS2 PLA2G6 CYP51A1 CHRNA7 PTGFR DNM1 KCNH2 ADRA1A HSD11B2 FLT4 PRMT3 HRH2 ERN1 CRHR1 MDM2 SCN5A CDK2 TLR9 STAT3 CTSH DPP9 EGFR G6PD CTSV NAT1 SERPINA6 FABP1 TACR1 F2RL3 FOLH1 PGGT1B NOS1 RARA IMPDH2 CA1 ICAM1 CTSC PLA2G4C ACP1 DYRK1A CA12 GABRG2 PIK3CA PTPN6 CDC25A PPARD TAAR1 PTGS2 FDFT1 CHRM2 MAPK14 HTR3A NR3C1 FAAH ADORA2A PTPN7 NR1H3 HTR6 AHR GPR35 PTPRC CYP11B1 NPC1L1 NPBWR1 HTR1A RPS6KA5 PPARG TNKS CACNA2D1 EPHX1 DUSP3 RPS6KB1 CDC42 HTR7 GABBR2 PRKCD THRA CREBBP RELA AURKA HIF1A CTRB1 PPARA OPRM1 HDAC6 LSS GABRA2 ALDH2 HRH3 SLC5A7 MMP8 HDAC1 NR2F2 CD81 IDH1 ATP4A STK26 ADRA1D FYN PTPN22 OPRD1 MTNR1B PRSS1 KCNN2 TNK2 PNMT SQLE PTGER2 ALK UTS2R EPHX2 PLA2G4B BCL2L1 DRD1 TRPV3 PRKDC ADRA2A GBA1 PYGL TOP1 CSF1R CASR HDAC3 OPRK1 C5AR1 CTSB PRKCQ EIF2AK1 KCNJ5 GCK GABRA1 KIT HTR5A CHRM5 MC4R HSD11B1 BRD9 ESR1 ADRA2C STK3 PTK2B HTR2C PLAT PIN1 GLRA1 HTR2B GALR3 SYK ABCB1 PTGES LYPLA1 GABBR1 NOS3 EDNRA NR1H4 TOP2A S1PR4 MET RXRB PDGFRA SHBG PTGS1 PTPN1 TSPO CCNB3 PTK2 HMOX1 CYP11B2 KCNMA1 THRB GRM2 AR SIRT2 PDE4D IL1B SLC22A6 FABP2 PTPRF CA5B SIGMAR1 BDKRB2 HCAR2 CLK1 CA14 CDC25B PNP CTSF RPS6KA3 CNR2 LIPE AKR1B10 CCNE2 FFAR1 RXRG BRD4 PTPN2 CYP2A6 TTL CYP2C19 PIM2 RARG TRPM8 MAPK1 FABP5 CTSL ALPL DRD3 AVPR1A PIM1 NPY5R HSP90AB1 S1PR2 ADH1A GRM4 PDE5A P2RX7 GABRB3 CYP2D6 GRM5 HRH4 ALDH3A1 HSD17B3 CMA1 MMP13 OPRL1 GSK3A PIK3CD RAC1 SLC10A2 NR1I3 HTT PRKCA HDAC2 TRPV1 KCNK2 SPHK2 HDAC8 PDGFRB F2 RET ACP3 ADH1B CHRM3 VDR PLA2G1B ADH1C TTK ROCK2 SRD5A1 PLIN1 ABHD6 CYP2B6 PLA2G4A IGF1R SCN9A HTR2A AKR1B1 PDE4A ACE ANPEP TBXAS1 CDK5 CYP19A1 CALM1 GPR55 PDE2A CHRNA3 CNR1 CYP1A2 ADRA1B APOBEC3A ESR2 CACNA1H LRRK2 OXTR CTRC JAK1 CTSG SIRT1 EDNRB
